Paper: PMC9926990
Gene lists read by software from the paper's tables and supplementary files (Rummagene). Names were converted to human gene symbols, whatever the organism studied; row order is not kept.

Column: jir-16-505.nxml--Betweenness; jir-16-505.nxml--Stress
Caption: ITGB2, NCF4, PLEK, THY1, and TYROBP, were found and their functional information was obtained (**Table 4**)  Functional Roles of Hub GenesCD4CXCL8DOCK8ITGB2NCF4PLEKTHY1TYROBP
Genes (10): CXCL8, DOCK8, ITGB2, TYROBP, IFI16, PLEK, CD4, NCF4, THY1, PYCARD

Column: jir-16-505.nxml--Bottle_Neck
Caption: ITGB2, NCF4, PLEK, THY1, and TYROBP, were found and their functional information was obtained (**Table 4**)  Functional Roles of Hub GenesCD4CXCL8DOCK8ITGB2NCF4PLEKTHY1TYROBP
Genes (10): ANPEP, CD4, IFI16, NCF4, SAMSN1, CXCL8, TYROBP, ITGB2, TFEC, DOCK8

Column: jir-16-505.nxml--Degree; jir-16-505.nxml--MCC
Caption: ITGB2, NCF4, PLEK, THY1, and TYROBP, were found and their functional information was obtained (**Table 4**)  Functional Roles of Hub GenesCD4CXCL8DOCK8ITGB2NCF4PLEKTHY1TYROBP
Genes (10): DOCK8, ANPEP, ITGB2, PLEK, TYROBP, TFEC, THY1, CD4, NCF4, CXCL8

Column: jir-16-505.nxml--EPC; jir-16-505.nxml--Radiality
Caption: ITGB2, NCF4, PLEK, THY1, and TYROBP, were found and their functional information was obtained (**Table 4**)  Functional Roles of Hub GenesCD4CXCL8DOCK8ITGB2NCF4PLEKTHY1TYROBP
Genes (10): ANPEP, IL10RB, CD4, CXCL8, ITGB2, THY1, DOCK8, TYROBP, NCF4, PLEK

Column: jir-16-505.nxml--MNC
Caption: ITGB2, NCF4, PLEK, THY1, and TYROBP, were found and their functional information was obtained (**Table 4**)  Functional Roles of Hub GenesCD4CXCL8DOCK8ITGB2NCF4PLEKTHY1TYROBP
Genes (10): THY1, ITGB2, CXCL8, CD4, DOCK8, NCF4, PLEK, TYROBP, CLEC5A, ANPEP

Column: jir-16-505.nxml--Gene_Symbol
Caption: ITGB2, NCF4, PLEK, THY1, and TYROBP, were found and their functional information was obtained (**Table 4**)  Functional Roles of Hub GenesCD4CXCL8DOCK8ITGB2NCF4PLEKTHY1TYROBP
Genes (8): THY1, TYROBP, ITGB2, DOCK8, PLEK, CD4, NCF4, CXCL8
